Paper: PMC8018547
Gene lists read by software from the paper's tables and supplementary files (Rummagene). Names were converted to human gene symbols, whatever the organism studied; row order is not kept.

Column: IABO_8_1906879.nxml--Experimental_groups
Caption: The RI of the experimental resin composites is summarized in **Table 2**  Calculated refractive indices of the experimental resin compositesG1G2G3G4G5G6G7
Genes (6): PRB3 BAG6 GPANK1 CLIC1 MSH5 C6orf47
